Paper: PMC9452610
Gene lists read by software from the paper's tables and supplementary files (Rummagene). Names were converted to human gene symbols, whatever the organism studied; row order is not kept.

Column: 40902_2022_Article_358.nxml--Parameters
Caption: More than half of the measurements (4**2**)  Comparison of attractive male and female faces with neoclassical canonsTotal judgesMedianC1C2C3C4C5C6C7
Genes (6): C2 C4A C6 C7 C5 C3
